Paper: PMC3104295
Gene lists read by software from the paper's tables and supplementary files (Rummagene). Names were converted to human gene symbols, whatever the organism studied; row order is not kept.

Column: v1.xml-Table_1-Locus
Genes (5): IL2RA RSBN1 STAT4 TNFAIP3 NAA25
